Paper: PMC6771941
Gene lists read by software from the paper's tables and supplementary files (Rummagene). Names were converted to human gene symbols, whatever the organism studied; row order is not kept.

Column: IJC-145-2427.nxml--Overall_survival
Caption: 5,675 CRC cases, our study had 88% power to detect a hazard ratio of 1.**2**  Summarized results of association between variants at nominal significance (p < 0.05) and PRS with CRC survivalGeneAL139383.1A1CFTCF7L2TTC22FMN1MYRFIntergenicC11orf53CCND2LRP1CRTC3LINC01081CDH1
Genes (10): LRP1, CRTC3, FMN1, A1CF, MYRF, CCND2, TCF7L2, CDH1, TTC22, POU2AF2

Column: IJC-145-2427-s001.docx-0-6
Caption: We included 5,675 CRC cases (detailed patient selection in Supporting Information Fig. **S1**)  Figure S1 Diagram of patient selection Table S1 Summary of 130 GWAS‐identified variants associated with CRC susceptibility. Table S2 Summarized results of association between variants at nominal significance (p < 0.05) and CRC survival stratified by stage Table S3 summarized results of association between variants at nominal significance (p < 0.05) and CRC survival stratified by sex Table S4 summarized results of association between variants at nominal significance (p < 0.05) and CRC survival stratified by tumor site Table S5 summarized results of model performance using LASSO regression to predict survival outcomes  Click here for additional data file
Genes (65): SATB2, TERT, TRPC6, TTC22, TFEB, GREM1, TMEM91, SBF2, ACTR1B, CRTC3, KLF5, ETV6, HHIP, ASIC2, SMAD7, HLA-DQA1, LAMA5, FASTKD4, LAMC1, SCG5, TNS3, MYNN, GPR143, RTEL1, CYP17A1, NXN, EDN1, MAMSTR, BMP4, NOS1, RHPN2, TCF7L2, PIGU, TOX2, BMP5, SLCO2A1, TANC1, MYRF, LRP1, VTI1A, BMP2, SLC6A18, CHRDL2, PREX1, LRIG1, TET2, POU2AF2, FHL3, CDH1, COL4A2, FKBP5, TMEM238L, FMN1, LPAR1, BOC, SMAD3, SMAD9, ATF1, PNKD, CCND2, SHROOM2, SMAD6, A1CF, SH2B3, POLD3

Column: IJC-145-2427-s002.docx-0-Cis_expression_Quantitative_Loci_cis-eQTL_analysis_results_from_the_GTEx_transevrse_colon_dataset
Caption: genetic variants have known detrimental clinically relevant effects on gene function (Supporting Information Table **S6**)  Table S6 Functional annotation of analyzed genetic variants  Click here for additional data file
Genes (27): TMEM59, MCM8, TNS3, GLP2R, KCNK15, GUCA1A, BORA, IRF8, FUT2, SFMBT1, CRLS1, ZDHHC11, RPL10A, PI16, SLC9A8, STAU1, RYR3, POU5F1B, ACRBP, TXNDC15, SPESP1, POU2AF3, NPNT, PLIN1, CABLES2, PHACTR1, HLA-DRB1

Column: IJC-145-2427-s002.docx-0-Cis_expression_Quantitative_Loci_cis-eQTL_analysis_results_from_the_GTEx_transevrse_colon_dataset_1
Genes (33): SPESP1, POU5F1B, ACRBP, FUT2, TMEM59, PHACTR1, CRLS1, ZDHHC11, SLC9A8, CABLES2, POU2AF3, LRP1, NPNT, SF3A3, GLP2R, SMAD9, MCM8, SFMBT1, STAU1, RPL10A, HLA-DRB1, GUCA1A, ACTR1B, TNS3, PLIN1, TXNDC15, LIME1, IRF8, KCNK15, PI16, BORA, SHROOM2, RYR3
